Paper: PMC8577629
Source: Rummagene, which extracts columns of genes from supplementary tables. Genes are given as human symbols even where the study used another organism, and not in the table's order.

Column: gfaa240_supplementary_data.docx-0-Gene
Caption: (NF)-κB/receptor activator of NF-κB ligand/osteoprotegerin (RANK/RANKL/OPG) axis and vitamin D metabolism proteins, among others (**Supplementary data**)  Click here for additional data file
Genes (21): RUNX2, MMP1, MSX1, MMP3, BGLAP, BMP2, MMP9, CYP27B1, KL, SPP1, AHSG, MSX2, TNFRSF11B, TNFRSF11A, BMP4, VDR, CYP24A1, BMP7, MMP2, MGP, TNFSF11
